Gene lists read by software from the paper's tables and supplementary files (Rummagene). Names were converted to human gene symbols, whatever the organism studied; row order is not kept.

Genes (7): ATF4, BGLAP, DDIT3, GAPDH, PPP1R15A, S100A4, TRAP
Column: oncotarget-09-9364.nxml--Target
Caption: Green PCR master mix kit (Applied Biosystems) were employed with listed PCR primers (Table **1**)  qPCR primers used in this studyATF4Cat KCHOPGADD34GFPNFATc1OCNS100A4TRAPWnt6Wnt7aWnt7bGAPDH

Paper: PMC5823640
